Paper: PMC3589422
Gene lists read by software from the paper's tables and supplementary files (Rummagene). Names were converted to human gene symbols, whatever the organism studied; row order is not kept.

Column: pone.0058352.s001.docx-0-Nearest_geneb
Caption: genetic regions, including the MHC, showed a trend for association to OCB status (p<10−5) (**Table S1**)  SNPs showing association in the screening phase to OCB status of MS (p<10−5).(DOCX)  Click here for additional data file
Genes (10): BTNL2, CLSTN2, FBXO25, HLA-DQA1, HLA-DQA2, HLA-DQB1, HLA-DRA, HLA-DRB1, HNMT, UTRN

Column: pone.0058352.s002.docx-0-Unnamed_2
Caption: compared to Swedish healthy controls (n = 428) genotyped in the same GWAS [3] (**Table S2**)  Analyses of the top hit SNPs in the screening phase comparing OCB positive and OCB negative MS patients to healthy controls.(DOCX)  Click here for additional data file
Genes (11): BTNL2, CLSTN2, FBXO25, HLA-DQA1, HLA-DQA2, HLA-DQB1, HLA-DRA, HLA-DRB1, HNMT, PRKRA, UTRN
